Paper: PMC7282656
Gene lists read by software from the paper's tables and supplementary files (Rummagene). Names were converted to human gene symbols, whatever the organism studied; row order is not kept.

Column: pone.0234357.s003.xlsx-Table_A_MEGs-Table_A_Human_homologs_of_mammalian_maternal_effect_genes_identified_in_reviews_by_Condic_2016_and_Zhang_and_Smith_2015
Caption: manuscript are provided in the Supporting Information as follows: Fig 1 (Table D of **S1 File**)  Table A. Human homologs of mammalian maternal effect genes identified in reviews by Condic (2016) and Zhang and Smith (2015). Table B. A gene-based analysis of the CHOP cohort using the SKAT-C test. The mothers and fathers of patients with CTDs were considered as 'cases' and 'controls,' respectively, for this analysis. Table C. A gene-based analysis of the PCGC cohort using the SKAT-C test. The mothers and fathers of patients with CTDs were considered as 'cases' and 'controls,' respectively, for this analysis. Table D. A gene-based meta-analysis of SKAT-C test results from the CHOP and PCGC cohort analyses. Table E. Gene Ontology (GO) processes from MetaCore enrichment analysis of top genes (meta-analysis p < 0.01) from the SKAT-C test, and color-coded GO process clusters identified through REVIGO. Table F. Enriched diseases (by biological markers) in the MetaCore enrichment analysis of top genes (meta-analysis p < 0.01) from the SKAT-C test.(XLSX)  Click here for additional data file
Genes (62): AGO2 ATG5 BCAS2 BNC1 BRWD1 CDH1 CTCF DICER1 DMAP1 DNMT1 DNMT3A DNMT3L DPPA3 FIGLA FMN2 FST GAS6 GCLM GJA4 H1-8 H2AC1 H2AC4 H3-3A H3C7 H4C6 HIRA HSF1 KDM1B KHDC3L KMT2D KPNA6 KPNA7 NLRP2 NLRP5 NLRP7 NOBOX NPM2 OOEP PADI6 PDK1 PIK3R1 PMS2 POU5F1 RING1 RLIM RNF2 SEBOX SLBP SMAD4 SMARCA4 SOX2 TCL1A TET3 TLE6 TP73 TRIM24 TRIM28 UBE2A UCHL1 ZAR1 ZFP36L2 ZFP57
